Source: Rummagene, which extracts columns of genes from supplementary tables. Genes are given as human symbols even where the study used another organism, and not in the table's order.

Genes (19): ACTB, BMI1, CDH1, CDH2, DAG1, EPHA2, EPHA3, ESRP1, FUT4, ITGA6, OLIG2, PROM1, SNAI1, SNAI2, SOX2, TUBB3, TWIST1, VEGFA, VIM
Column: 401_2019_Article_2069.nxml--Primer
Caption: tissue or cell lines using TRIzol reagent (Thermo Scientific). RNA was DNase treated using RQ**1**  Gene-specific primer setsACTB (β-actin)DAG1ITGA6AITGA6BCDH1CDH2SNAI2SNAI1TWIST1VEGFABMI1VIMEPHA3EPHA2FUT4 (CD15)PROM1 (CD133)ITGA6 (CD49f)SOX2TUBB3 (βIII-tubulin)OLIG2ESRP1

Paper: PMC6851226
